Paper: PMC6802173
Gene lists read by software from the paper's tables and supplementary files (Rummagene). Names were converted to human gene symbols, whatever the organism studied; row order is not kept.

Column: 41467_2019_12720_MOESM11_ESM.xlsx-Sheet1-Supplementary_Table_8_SE-associated_genes_showing_abnormal_expression_in_human_PE
Caption: SE-associated genes severely dysregulated in human PE placentas compared to healthy placentas (Supplementary Data **8**)  Supplementary Data 8
Genes (66): MAFF, PLIN2, CORO1C, GPX3, ENG, CUL1, PPP2R5A, IQGAP1, YWHAG, PDCD4, PODXL, PIK3CB, RASSF8, SLCO2A1, CDA, LAMC2, ELF3, STX11, SDC4, HTRA1, CLIC4, KLF5, NDRG1, PGRMC2, NEK6, DDR1, PFKFB3, SH3BGRL2, FOS, EZR, FAM43A, TRIM24, SMAD6, MAN1C1, FLT1, COL4A2, IGSF3, MYCN, LONRF1, TLR5, DUSP5, GATA3, GADD45G, SNX10, ERRFI1, HK2, RYBP, CDKN1C, SP3, BMP1, SERPINE1, PWWP2B, BCAR3, SLC2A1, MSX2, PURB, ARID3A, FLNB, ADGRL2, JUP, NFKBIA, ID1, MME, ANXA3, TINAGL1, CARD10

Column: 41467_2019_12720_MOESM11_ESM.xlsx-Sheet1-Unnamed_1
Caption: SE-associated genes severely dysregulated in human PE placentas compared to healthy placentas (Supplementary Data **8**)  Supplementary Data 8
Genes (43): TNFRSF21, LASP1, SLC20A1, FMOD, TMEM17, PMP22, TUBA1B, ARHGDIB, SMAD3, AZIN1, CCL2, MEIS1, RPS14, LGALS3, CCDC3, CD2, LYPD6, ITGB5, VDAC3, CHST3, GNPDA1, CTDSPL, NPL, PDLIM1, LAMB1, CDH3, CAPZA2, TMEM176A, ETS2, CCN1, PARM1, ASS1, TNC, NUAK1, ARID5B, EGFL6, RASL11B, TUBA1A, ACTB, TMT1B, LHX2, LAMC1, ARPC5
